Source: Rummagene, which extracts columns of genes from supplementary tables. Genes are given as human symbols even where the study used another organism, and not in the table's order.

Genes (11): ACE, AKAP3, AKAP4, CDC42, EGFR, GNA13, LIMK1, LIMK2, RHOA, ROCK2, ROPN1
Column: BMRI2016-9795409.nxml--MC_P_ASN
Caption: analysis between the node degree and the clustering coefficient of all the networks. In **Table 5**  Hubs of the networksRAC1ROCK1PAK4RHOACDC42ACTINARHGEF7MYL12BRRAS2

Genes (8): ARHGEF7, CDC42, MYL12B, PAK4, RAC1, RHOA, ROCK1, RRAS2
Column: BMRI2016-9795409.nxml--KEGG_ASN
Caption: analysis between the node degree and the clustering coefficient of all the networks. In **Table 5**  Hubs of the networksRAC1ROCK1PAK4RHOACDC42ACTINARHGEF7MYL12BRRAS2

Paper: PMC5013236
